Paper: PMC10719112
Source: Rummagene, which extracts columns of genes from supplementary tables. Genes are given as human symbols even where the study used another organism, and not in the table's order.

Column: 41586_2023_6638_MOESM9_ESM.xlsx-Fig3e-Gene
Caption: **Source Data**  Source Data Fig. 3
Genes (14): ADCY2 ERBB4 KIRREL3 LRRTM4 NKAIN3 NXPH2 PCDH10 PLXDC2 PRKCA PTPRK PTPRM SOX5 UNC5D USH2A

Column: 41586_2023_6638_MOESM10_ESM.xlsx-Fig4c-Gene
Caption: **Source Data**  Source Data Fig. 4
Genes (21): CDH11 CDH6 CHST9 GRIK3 GULP1 IL1RAPL2 IRX3 IRX6 MDFIC NDST4 NFIB PCDH17 PLXNA2 PROX1 RUNX1 RXRG SGCD SORCS3 SYT6 TBX20 TMEM132C

Column: 41586_2023_6638_MOESM10_ESM.xlsx-Fig4e-subclass
Caption: **Source Data**  Source Data Fig. 4
Genes (8): BNC2 EOMES FOXP2 IRX3 MAFB NEUROD2 TBR1 TFAP2D

Column: 41586_2023_6638_MOESM10_ESM.xlsx-Fig4e_prime-Gene
Caption: **Source Data**  Source Data Fig. 4
Genes (9): BNC2 EOMES FOXP2 IRX3 MAFB NEUROD2 SATB2 TBR1 TFAP2D

Column: 41586_2023_6638_MOESM8_ESM.xlsx-Fig2a-gene
Caption: **Source Data**  Source Data Fig. 2
Genes (40): APOE CABP5 CALB1 GAD1 GAD2 GLUL GNGT1 GNGT2 GRIK1 GRM6 LHX1 NEFL NEFM NRL ONECUT1 ONECUT2 OTX2 PAX6 PDC POU4F1 RBPMS RBPMS2 RCVRN RLBP1 ROBO1 SAG SFRP2 SLC17A6 SLC1A3 SLC4A3 SLC6A9 TFAP2A TFAP2B TFAP2C THY1 TRPM1 VIM VSX1 VSX2 WDR72
